Paper: PMC5647075
Gene lists read by software from the paper's tables and supplementary files (Rummagene). Names were converted to human gene symbols, whatever the organism studied; row order is not kept.

Column: mmr-16-04-5312.nxml--Gene; mmr-16-04-5312.nxml--Gene_1; mmr-16-04-5312.nxml--Gene_2; mmr-16-04-5312.nxml--Gene_3
Caption: (CDKN1A), C-C motif chemokine ligand 2 (CCL2) and C-X-C motif chemokine ligand 1 (CXCL1) (**Table IV**)  Top five ranked differentially expressed genes in the propofol group as identified by topology characteristics analysisSOCS3CDKN1ACCL2CXCL2NR4A3
Genes (5): CDKN1A CXCL2 CCL2 SOCS3 NR4A3
